Source: Rummagene, which extracts columns of genes from supplementary tables. Genes are given as human symbols even where the study used another organism, and not in the table's order.

Genes (103): HDAC5, CSTF2, FKBP1A, FBXO27, SRSF6, WIZ, TNFRSF13C, SYNJ1, NALF2, ZNF180, FMNL1, NAPA, MAPK8IP2, DMKN, CRK, CIAPIN1, PDE4A, HEXIM1, ADNP, ATP6V0C, HSDL1, PRKCG, ZNF653, TUBG1, DNMT3B, SYAP1, VPS53, DOC2A, AURKA, CPT1C, PTGR3, FOXK2, PHLDB3, CREB3L3, HES7, LPCAT4, TP53RK, WIPF2, XRCC1, HDHD2, MYADML2, CSDC2, ZNF223, RNF112, ZNF843, SMIM10L2B, YWHAH, ZCCHC12, NKRF, ERCC2, RPH3AL, KCNH6, DENND6B, TOMM34, TLCD3B, CCNP, ABHD8, EID2B, YPEL1, APP, SLITRK4, MRM3, LRRC37A, KPTN, GRIN2D, NMRK2, MRM1, RTN4R, KISS1R, SHD, GPRASP2, USP9Y, FXR2, KLK5, CFAP61, KIF3B, ZNF407, SELENOV, EPN1, TRPM2, ADARB1, CATSPERG, ARL4D, TCEAL1, ZNF530, PROSER3, TLN2, PGRMC1, CHAF1B, RAB39B, SMIM45, SPRY3, ATP2B3, PCSK2, PYDC1, FDX2, MRPL10, TBC1D24, PSMD7, LOC102724594, TAF4B, KLF16, TOMM40
Column: elife-70779-fig8-data2.xlsx-Raw_enrichment_results-Unnamed_1790
Caption: of the adjusted p-value of each term. See also Figure 8—source data 1 and **Figure 8—source data 2**  Enrichment results of the genes in the consensus module (colored ‘turquoise’)

Genes (102): PGRMC1, ARL17A, SEPTIN6, ZNF441, SBF1, PPM1F, PCBP3, IRGQ, INSM1, PDPK1, HEXIM2, RBBP7, SIM2, ZNF667, GALR1, ZNF235, AP1M1, CSNK1G2, SHANK3, NECAB3, MAP3K14, GLG1, ADAMTS5, GEMIN4, NONO, ZNF843, SP6, ANKRD24, DESI1, NOTUM, EEF2, VAMP2, CLPTM1, STEEP1, ACACA, SLC43A2, PLD3, HROB, DUSP3, XRCC1, ATP6V0C, TIMM22, CTIF, GJD2, RBM11, PNCK, PDE4A, RUSF1, LIAT1, ZFY, SULF2, CBARP, NAPA, POLR1G, CDKN2D, DDX3Y, BFSP1, EID2B, IFNAR1, DNMT3B, CACNG7, PTGR3, GPRASP1, KLK7, ZNF134, EFNB3, TPM1, POLR2C, RFPL2, PVR, CSTF1, KCNJ14, TUBG2, MOCS3, MAPK3, SLC9A6, SIRPA, AP2A1, RAB40B, ZNF541, KCNS1, CDC6, ADAD2, PROSER3, GPRASP3, SPRED3, ZCCHC18, DYRK1B, ZNF74, SLC47A1, DDA1, FSD1, SUMO3, AFF2, SMIM10L2A, KCTD1, SEPTIN3, TLCD3B, LRFN1, CCDC47, L3MBTL1, NPHS1
Column: elife-70779-fig8-data2.xlsx-Raw_enrichment_results-Unnamed_1791
Caption: of the adjusted p-value of each term. See also Figure 8—source data 1 and **Figure 8—source data 2**  Enrichment results of the genes in the consensus module (colored ‘turquoise’)

Genes (101): STEEP1, BEX1, UTY, GTPBP3, EFNA2, CHD3, KLK10, RUSF1, DUS1L, NHSL2, DYRK1B, MPP3, ZNF233, CDIN1, PDYN, NRIP1, GGT7, MAP1LC3A, TIMM50, ABR, GALR1, KCNB1, HEMK2, CRHR1, MPND, CDH2, TMEM185A, VPS53, WFDC1, FMNL1, SLX9, ZNF473, SCARF2, HNRNPL, HIPK4, TBCD, LRFN3, ZNF551, GPRASP2, PDPK1, PWWP3B, KRT23, MEI1, DYM, ZNF69, MAPK3, FGF13, ZNRF1, CCR10, KCNG2, DNAJC28, ZG16B, RRP7A, PDZD4, CACNG8, KCNN4, BTBD2, COL6A1, LARGE1, DYRK1A, ZNF280B, FOSB, CA12, SMIM17, RNF113A, IRGQ, TCF20, PIGT, NSF, RAE1, ZNF48, UPF3B, ZSWIM9, SHD, CDKN2D, PNPO, RILP, POLR3F, AKAP10, LMTK3, NHS, MAPK8IP2, PSMC4, GH1, MCF2, NPHS1, TOX2, TMUB2, DUSP14, PPP1R37, PFAS, PLCXD1, ZBTB7A, KRABD5, EPS15L1, TOMM40, DOK4, NAPB, CARM1, CRK, KCNG1
Column: elife-70779-fig8-data2.xlsx-Raw_enrichment_results-Unnamed_1792
Caption: of the adjusted p-value of each term. See also Figure 8—source data 1 and **Figure 8—source data 2**  Enrichment results of the genes in the consensus module (colored ‘turquoise’)

Genes (102): KCNC3, FSD1, YIPF2, ATP9A, RTL5, AP3D1, CNTNAP1, SYNDIG1, SLC24A3, GSS, QTGAL, ZNF154, WFDC2, RNF113A, WNT3, LDOC1, KCNG2, ASMTL, SHANK3, SLC66A2, ZNF223, RAB40A, NFE2L1, SLC35E1, USP9Y, TOM1, FBXO27, KRABD5, KLHL22, DBP, NKRF, SELENOV, MEAK7, GDAP1L1, SPPL2C, ZNF878, MEIS2, ZNF546, LIPG, B4GALT6, GEMIN4, SLC43A2, UNC13A, DNASE1L1, RWDD2B, UBXN6, RNF128, NKPD1, SPTBN4, HERC1, CARM1, GPRASP3, ZFP1, ZNF48, ZNF689, PSMC4, PWWP3A, SPATA2, RTN2, HSFX1, FASN, STK35, RPA1, KCNAB3, CRK, TMEM143, USP25, ADARB1, SCN4A, RANGRF, ZNF267, TMEM255A, KCNN4, USP22, GGT7, DDX3Y, TBC1D3L, KIRREL2, SCML2, ZNF285, SREBF2, FLYWCH1, GEMIN7, VSIG10L, MBOAT7, ZG16B, ATXN7L3, GART, TMSB4Y, MAGEC3, RSPH14, ZNF835, KATNB1, B3GALT5, PMEPA1, PCNT, SYNE4, MAP3K14, CREB3L3, KRT17, PACSIN2, MPP2
Column: elife-70779-fig8-data2.xlsx-Raw_enrichment_results-Unnamed_1793
Caption: of the adjusted p-value of each term. See also Figure 8—source data 1 and **Figure 8—source data 2**  Enrichment results of the genes in the consensus module (colored ‘turquoise’)

Genes (103): CRHR1, BECN1, IL17RA, CSNK1D, MMP24, CDKL5, RHOXF1, RBFA, RUNDC3A, LRRC4B, KREMEN2, YIPF2, KCNJ12, RASD2, LRFN1, BEX1, HAP1, MMP24OS, BCAS4, NDEL1, RILP, LENG9, NAA20, ACOT8, C1GALT1C1, ADCYAP1, OPA3, ATP6AP1, GLOD4, ASMT, ZNF267, MAP1S, CACNG5, ACR, ZNF780A, TTLL1, SLC43A2, APMAP, ZNF233, MYO5B, ANKRD24, PCBP3, ALOX12B, GNAZ, CA11, ZNF689, ZNF587B, CHODL, USB1, PCP4, ZNF546, CCT8, TTLL12, USP10, LTBP4, ZFP64, UTY, GAREM1, TIMM29, FLYWCH1, RPRML, TNFRSF13C, DHPS, PLK5, RAB22A, TCEAL1, TBC1D8B, SYNGR4, DYRK1B, SEPTIN6, JSRP1, ALKBH6, UBE2Z, BLOC1S3, SPRED1, RTN4RL1, PKIG, CITED1, GPR179, TP53TG3D, PVR, MED26, DDX3Y, PI4KA, MPND, SLC66A2, ZNF671, ZNF649, CFAP119, SLC5A3, AFF2, SYNE4, NSDHL, PEG3, ZNF229, CSNK1G1, LSM12, ADAT1, PPP1R37, MAPT, SEMA6B, LPIN2, TMC2
Column: elife-70779-fig8-data2.xlsx-Raw_enrichment_results-Unnamed_1794
Caption: of the adjusted p-value of each term. See also Figure 8—source data 1 and **Figure 8—source data 2**  Enrichment results of the genes in the consensus module (colored ‘turquoise’)

Genes (101): SIM2, ZNF587B, TSLIG3B, MAP3K10, MRM3, NLRP2, ALOXE3, SHANK1, PNMA3, SMIM45, ADNP, STS, EXOC3L2, TMEM185A, KLHL10, TNPO2, PHOSPHO1, PLCXD1, CFAP119, KIAA0513, ENTPD6, PTGES3L, XIAP, TULP2, G6PC3, PIF1, FOXK2, REXO1, TIMM29, NUMBL, VAT1L, GRIN2D, MYH10, BCR, LPIN2, SPPL2C, SHD, INSL3, TIMM50, VPS35, FBXL19, SERPIND1, MMP15, UQCC1, CACNG4, DLGAP1, ACSL4, NCAM2, TMEM121B, GRIK1, FAM171A2, MPPED1, RAB9B, VAPB, SOCS7, UPF3B, UBXN6, TOMM40, RILP, ADNP2, ZNF780B, CLIP3, MCAT, PKMYT1, TMSB4Y, QPCTL, PRDM15, DPH1, ZNF304, CYP24A1, ZNF529, CFAP61, ZNF285, ZNF814, LRRC37A, TP53TG3D, LINGO3, NOP56, ZSWIM3, COL6A1, MMP24, IDS, TIPE1, GRIA3, PDHA1, NKPD1, RIMS4, MBD1, ZNF615, ZNF180, NOS2, RBFOX2, KPNB1, ASXL3, KREMEN2, GDI1, RBFA, RPA1, TMEM38A, NAP1L2, SMARCA4
Column: elife-70779-fig8-data2.xlsx-Raw_enrichment_results-Unnamed_1795
Caption: of the adjusted p-value of each term. See also Figure 8—source data 1 and **Figure 8—source data 2**  Enrichment results of the genes in the consensus module (colored ‘turquoise’)

Genes (98): GABRQ, PTPRA, PKMYT1, EPOP, ZNF780A, CFAP20, TTC9B, NLK, MOCS3, SGSM2, SIN3B, UQCC1, FSD1, ORC6, LRRC37A2, CLDN6, KCNJ14, CDYL2, DCC, CACNG1, RTL9, FBXL19, SMARCA4, DHDH, GP6, ZCCHC18, PNMA6A, TMPRSS9, PNPLA3, SEPTIN3, MARK4, DCAF12L2, ACLY, SNAP29, MTFMT, GNAS, APP, GSE1, VPREB3, PPP2R1A, INSM1, IGFL4, RNF113A, SELENOV, PTPRS, KLK5, PHF20, STX1B, YWHAB, KCNN1, ZNF229, CTSA, ADNP2, RTBDN, ASMTL, ARL17A, TUBA8, SPC24, KLF16, RASGRP1, EGLN2, ZNF382, SEMA6B, AKAIN1, ZSCAN1, UBL4A, ZNF814, HLCS, PVR, TBKBP1, RCVRN, SLC16A2, PYGB, CLPTM1, ZNF749, NOL4, HES7, RAB40B, RUNDC1, XIAP, MEIOC, NXPH3, TFF3, SHROOM2, TTLL12, TMEM185A, C2CD4C, FTCD, FOXRED2, RTN4RL1, RPA1, BLOC1S3, DOK5, TIAM1, SH3KBP1, HDAC5, TIMM22, VPS35
Column: elife-70779-fig8-data2.xlsx-Raw_enrichment_results-Unnamed_1796
Caption: of the adjusted p-value of each term. See also Figure 8—source data 1 and **Figure 8—source data 2**  Enrichment results of the genes in the consensus module (colored ‘turquoise’)

Genes (99): P2RX6, KLK7, GNG7, TUBA8, ZNF416, PVALB, MAP3K10, CSNK1G2, EXOC3L2, DPH1, EID2B, PAK3, GEMIN7, TINCR, SMARCA1, SHC2, ADAMTS5, PPP5C, ARL17A, SPAG4, TCF20, SLC37A1, LHB, NAPB, GINS1, PARVB, SPC24, CCNP, BABAM1, HDIP1, FSIP1, GAS7, PWWP3B, B9D2, URB1, RDH13, PDCD7, PSMD12, VAT1, NSDHL, MAPRE2, CABIN1, ATP2B3, C16orf95, TOMM34, HSFX1, ADAM11, ZSCAN1, HROB, ERCC2, RLIM, HCCS, ORC6, RTN4RL1, CYTH2, PIP4K2B, DYRK1A, NSF, CBLN4, SPOP, TBCD, VMA12, ZNF180, MAP7D2, ZNF567, MBD2, CENPN, MRPL10, MAST1, RADX, ZNF335, ZNF528, C2CD4C, DCAF12L2, RAB3D, TMEM191B, CSNK2A2, MAST3, ABR, CLDN6, EPB41L1, STX1B, TOMM40, ZSCAN18, G6PD, KCNG1, RHOXF1, MNT, ZNF668, MPND, KCNH4, LSM14B, VAMP2, GNRH2, ASMT, BICDL2, EPB41L3, MPPED1, TIPE1
Column: elife-70779-fig8-data2.xlsx-Raw_enrichment_results-Unnamed_1797
Caption: of the adjusted p-value of each term. See also Figure 8—source data 1 and **Figure 8—source data 2**  Enrichment results of the genes in the consensus module (colored ‘turquoise’)

Genes (101): ZNF829, RADX, RAB3D, SLC7A4, PNCK, TMEM200C, ATP1A3, ABHD8, CLUL1, SMARCA1, AVP, PSMC4, RAB27B, C1GALT1C1, EIF1AX, FAM117A, SGSM2, RRP7A, AURKA, PLD3, TRPC5, TMUB2, WDR4, PPP1R12C, TINCR, CMIP, PPP1R37, CLPTM1, LASP1, HEMK2, ATP6V0A1, LIN7B, DGCR2, RAP1GAP2, NSF, NBR1, FBXO31, STS, ZSCAN18, PVR, EFTUD2, CRK, BTBD2, DKC1, NANP, ZNF213, KLK10, CD99L2, WNT3, DIRAS1, SLC12A5, NEXMIF, KPNA2, PLPPR2, UPB1, B3GALT5, SULT4A1, BICDL2, ATP9A, ZNF329, TCP10L, PNMA8C, SLC39A6, SARM1, OCRL, PRSS8, DLGAP4, NETO2, PIGT, CCNP, SYNDIG1, KCTD17, LMTK3, SHC2, ZNF28, MSL3, GINS3, INO80C, ZIK1, PNMA6A, SHISAL1, CILP, RBM12, TTC9B, FARSA, SAFB, ZNF668, MARK4, TMEM191B, SP6, SS18L1, PFAS, DPH1, HDIP1, SCO1, POLR1G, GPR176, PIK3R2, MADCAM1, UBXN6, RNF128
Column: elife-70779-fig8-data2.xlsx-Raw_enrichment_results-Unnamed_1798
Caption: of the adjusted p-value of each term. See also Figure 8—source data 1 and **Figure 8—source data 2**  Enrichment results of the genes in the consensus module (colored ‘turquoise’)

Genes (101): ZNF569, HIPK4, ACBD4, CLCN4, MOCOS, NDRG3, GRIK5, PDZD4, SYT5, PHF20, SGSM2, PNPLA5, EIF2AK4, PTPRM, THOP1, RPRML, NETO2, CNKSR2, BLOC1S3, SGSM1, HRH3, AP3D1, TTLL1, SULT2B1, CDH22, ARHGAP28, ARSG, CALR, PRSS36, ENTPD6, MCTS2, SYNJ1, SSTR3, RTL6, MPP1, LASP1NB, ZNF213, ITFG1, ZNF546, OR1F1, ARL4D, GEMIN7, ZNF585A, FOSB, PRRG3, PLD3, PRPS2, GOT2, JPH3, HSD11B1L, WDR7, PKNOX1, MNT, SLC39A6, HTR2C, DDA1, WNT3, ATXN7L3, ELAVL3, GRIA3, UTP14A, CCT8, PNPO, CLTCL1, PRSS8, DGCR6, TFF3, RANGRF, ZFP64, XPNPEP2, MAGEE2, ZNF468, ADCYAP1, KAT7, UBOX5, ERVK3-1, TMEM191C, SLC43A2, TOMM40, ZNF329, COASY, SAFB, MADCAM1, ZNF530, HACD3, POLR1G, PNMA8A, VSIG10L, CDH13, PLPPR2, RAB3A, P2RX5, ADPRM, SEMA6B, ATP2B3, CSTF1, FRMPD3, PRPS1, C19orf73, WFDC2, HCN2
Column: elife-70779-fig8-data2.xlsx-Raw_enrichment_results-Unnamed_1799
Caption: of the adjusted p-value of each term. See also Figure 8—source data 1 and **Figure 8—source data 2**  Enrichment results of the genes in the consensus module (colored ‘turquoise’)

Genes (102): TIPE1, ITFG1, JSRP1, ZNF554, OR1F1, ZNF653, ZNF574, SEPTIN5, PHKB, PNMA8B, GLRA2, RPRML, CAMKK1, DGCR2, PGK1, DUSP3, DOK5, MLX, LPIN2, RAB12, LONP1, RAB39B, BUB1B, PPFIA3, ZNF551, TIAM1, MNT, MOCOS, NECAB2, MAP2K4, U2AF1, ZNF780B, PAFAH1B1, HEXIM1, HCN2, RTN2, DNASE1L1, TRIM72, EXOC3L2, PDZD4, FHOD3, PNPLA3, KPNB1, DSN1, ACSL4, UTP14A, HSD11B1L, PRSS36, GID8, NSDHL, PRR15L, HAS1, ITGA3, XIAP, FOSB, PYGB, RAD23A, PDE4C, IFNAR1, FASTKD5, PPP1R37, KLHL13, KLHDC4, SPHK2, RAE1, ZNF845, ZNF569, KLHL34, SSTR2, MAP2K1, TSC22D3, ZNF263, POLRMT, PTPRM, NDEL1, ELAVL3, TULP2, ST8SIA3, SLC37A1, ACOT8, MSL3, UBE2L3, MCAT, UNC119, ZNF570, SPTBN4, ELFN2, RILP, TPX2, SULF2, HIPK4, RUNDC3A, NUP50, CDH8, GRK3, PLXDC1, NDRG3, PPP6R1, SLC25A14, GTPBP3, ERVK3-1, ZSCAN22
Column: elife-70779-fig8-data2.xlsx-Raw_enrichment_results-Unnamed_1800
Caption: of the adjusted p-value of each term. See also Figure 8—source data 1 and **Figure 8—source data 2**  Enrichment results of the genes in the consensus module (colored ‘turquoise’)

Genes (101): FHOD3, KCNB1, ZNF263, DHDH, SMPX, ZNF526, LZTS3, ZNF556, DSN1, CTU2, DBP, SPTBN4, NACC1, CALM3, DLGAP1, SLC25A14, ZNF331, TRPC5, MLLT1, IL11, LONP1, WDR44, ZNF780A, APOOL, ZWILCH, COG1, PHKB, PNMA3, FRMPD4, ARHGAP44, RTN2, RETREG3, ATP2A3, ZNF570, DNAJC28, PDK2, LINGO3, MTCL1, UNC13A, CACNB1, ZNF154, FAM171A2, SAMM50, TRIM72, PIGS, FGF22, SSBP4, RPA1, MPP3, WDR4, SEZ6L, GINS1, AP1S2, ZNF653, GTSE1, GDI1, ECSIT, SLC38A8, RAB12, ZNF540, ZFY, CHRNA4, PTPRS, LTBP4, PAFAH1B1, CELF4, TBKBP1, MYH10, ZSWIM3, PMEPA1, RRP1B, MARK4, ZNF584, CLTCL1, XKR7, NKPD1, ARVCF, HEXIM2, SLC17A7, TTLL12, YPEL1, NFE2L1, TIGD7, PYDC1, BEAN1, BLCAP, NPEPPS, LONP2, OPA3, POLRMT, NEDD4L, FAM209B, DNASE1L1, ZNF649, DISP2, TENM1, PDXP, ACSL4, STK26, RAP1GAP2, HUNK
Column: elife-70779-fig8-data2.xlsx-Raw_enrichment_results-Unnamed_1801
Caption: of the adjusted p-value of each term. See also Figure 8—source data 1 and **Figure 8—source data 2**  Enrichment results of the genes in the consensus module (colored ‘turquoise’)

Genes (98): ZNF671, CHM, OPA3, PYDC1, LHB, MEIOC, ZCCHC12, SEPTIN5, FMNL1, ZNF57, TIGD7, LONP2, TUBG1, MBTPS2, RCVRN, DACT3, GART, RALBP1, CMTM1, ZNF615, FAM222B, TINCR, RAB22A, CDT1, MPP2, ZNF843, ZNF441, UBL4A, ZNF540, LCTL, ERCC2, AKAIN1, LTBP4, GRP, IER2, RAB37, KNSTRN, UBE2G1, PAK3, NUMBL, ELAC2, PALM, PTGIS, KCNQ2, BLCAP, MRPL10, GDI1, PNMA6A, CELF4, GPC3, MAP3K10, ZNF132, TANGO2, HS6ST2, SIPA1L3, FBXL20, TM9SF4, PRPS2, UBE2Z, MBTPS1, UBE2S, SETBP1, NANP, SAMD14, MAP1S, RAE1, SMARCA1, NNAT, QPCTL, PITPNB, RTN4RL1, PDXK, OR2C1, N4BP1, DDRGK1, HTR2C, MLLT1, CTSA, GCAT, ELL, FGF22, SCAF1, GSK3A, MYADM, SYAP1, CERK, PSPN, MPPED1, KPNB1, TMPRSS9, PKNOX1, P2RX5, RAP1GAP2, MIS18A, MAPK1, BLOC1S3, CA11, PARVB
Column: elife-70779-fig8-data2.xlsx-Raw_enrichment_results-Unnamed_1802
Caption: of the adjusted p-value of each term. See also Figure 8—source data 1 and **Figure 8—source data 2**  Enrichment results of the genes in the consensus module (colored ‘turquoise’)

Genes (98): NAP1L3, PSPN, EPB41L3, U2AF1, RUSF1, DMWD, CCDC106, SPNS2, PPM1F, MARK4, HSDL1, CMTM4, TBKBP1, EGLN2, UBL4A, AAGAB, G6PD, OR2C1, CAMKK1, GALR3, RAB22A, ARK2N, RTN4R, VSTM2L, STEEP1, REX1BD, ZNF814, DCX, EEF1A2, NNAT, PTCHD1, URB1, PRMT1, CBLN1, DBF4B, TTC9B, PHOSPHO1, ZNF324B, ZNF174, PPP2R1A, DNMT3B, DPH1, STRN4, ARVCF, QPCTL, PNMA6F, GATD3, PABIR2, VAPB, GLRA2, KREMEN1, CIC, GAS7, CACNA1A, FUT1, TUBG2, P2RX5, LIN7B, MAP3K14, NUMBL, FLOT2, SAFB, DDX3Y, N4BP1, ZNF286A, SLC25A23, ZNF335, DPF1, GNG7, ZNF77, SULT4A1, KLHL13, RBBP7, SP6, EXOC3L2, SHISAL1, MC4R, PPP1R9B, PALM, MCTS2, NEUROD2, TBC1D22A, INSL3, BAHD1, POLR1G, VAPA, B4GALT5, OCRL, HPRT1, FADS6, SLC5A3, MISP, LSM12, ZNF843, ZNF69, CBFA2T3, PRKCG, DNAAF9
Column: elife-70779-fig8-data2.xlsx-Raw_enrichment_results-Unnamed_1803
Caption: of the adjusted p-value of each term. See also Figure 8—source data 1 and **Figure 8—source data 2**  Enrichment results of the genes in the consensus module (colored ‘turquoise’)

Genes (101): STMN3, KRABD5, PABIR2, SPINT2, ZNF280B, HEATR3, ZNF610, TAFA5, SCARF2, RRP1B, ZFP92, CYP2A6, MARK4, C15orf61, XPNPEP2, SPATA2, MRPL10, DIRAS1, NAPG, ACOT9, MYBBP1A, ZSWIM4, HSD11B1L, DHPS, FOSB, G6PD, TMEM200C, FKRP, PNPLA5, CAMKK1, ERVK3-1, RTL6, PLPPR3, CLTRN, TLE6, ERCC2, EGLN2, G6PC3, CA7, TMSB4Y, DMWD, ZNF597, REPS2, NKRF, TPX2, TULP2, PNPO, TMEM59L, SLC25A41, NXPH3, RTL8C, PSMD3, RNF152, ARK2C, XYLT2, MISP, ATP2A3, CRB3, ZNF324, SLC12A5, RUSF1, CACNG7, NECAB3, AIRE, KCNN1, FAM133A, GNAS, DHRS13, B9D2, PAFAH1B3, EPN1, SGSM2, ADAM11, C19orf73, ZNF174, ANKRD54, SIPA1L3, CRHR1, CBLN1, NOVA2, CCDC32, TCP10L, EDN3, IKBKG, TANGO2, WDR44, KCTD2, TTI1, DOP1B, VSTM2L, SCO1, RASL10A, CCNP, CPT1C, ZNF778, TTC19, CCR10, ZCCHC12, ZNF878, ADAD2, ADISSP
Column: elife-70779-fig8-data2.xlsx-Raw_enrichment_results-Unnamed_1804
Caption: of the adjusted p-value of each term. See also Figure 8—source data 1 and **Figure 8—source data 2**  Enrichment results of the genes in the consensus module (colored ‘turquoise’)

Genes (100): PRR19, ADNP, DHDH, ARMC7, ZNF563, RRAD, FBXW9, MOSPD1, SLC25A23, ATP2A3, ZBTB45, TOX3, LRRC37A, RELCH, ATP2B3, KLHL22, ZCCHC12, EPN3, DPF1, NUP50, KLHL26, ZSCAN5B, ZSCAN22, WFDC1, SEZ6, CACNG8, CCDC188, SPOP, MYPOP, NHS, GNAL, AP1S2, TLE5, PGRMC1, ERCC2, PDXK, TTI1, CDH22, SLC32A1, HDAC5, ALOX15, LSM14B, EDN3, DNAJC5, MSL1, UBE2G1, RTN2, EIF2S3, ZNF267, RPUSD2, PPP5C, UTP14A, SPTBN4, MAP1LC3A, ADPRM, CNTNAP1, ALG12, PNPLA3, CPNE7, MNT, SEPTIN6, AP1B1, CDC25B, NPAS1, MAST3, CHAF1B, IFT38, CENPV, SMIM10L2A, ST8SIA5, DKC1, CFAP410, CYP2A7, AP2A1, KRABD5, PTPRM, PCDH19, ZNF28, PALM3, SYNJ1, PLPPR3, HEATR3, SLC16A8, CYP2A6, IKBKG, ATP1A3, SP6, XKR7, TUBB4A, PPFIA3, MAP2K5, EFTUD2, CATSPERG, GNAZ, LONP1, POLR1G, ZNF597, NFE2L1, AZU1, THOP1
Column: elife-70779-fig8-data2.xlsx-Raw_enrichment_results-Unnamed_1805
Caption: of the adjusted p-value of each term. See also Figure 8—source data 1 and **Figure 8—source data 2**  Enrichment results of the genes in the consensus module (colored ‘turquoise’)

Genes (101): SLC25A14, SLC9A6, SPNS2, SPINT2, GGT7, RAP1GAP2, IFNAR1, CES3, TM9SF4, PNCK, TNFRSF11A, GGN, FOSB, TNFSF9, ATF5, PNPO, TRPM2, B9D2, SKOR1, AIRE, DHPS, BBC3, DKC1, CSTF2, PRKACA, UBE2G1, JPT1, PGRMC1, TNPO2, PANX2, NKRF, GIT1, SIRAL2, MOCS3, PIK3R2, BECN1, OPA3, AFG3L2, GNA11, TP53RK, TOX3, SAMM50, ZNF468, ZNF554, TMEM184B, ACTR5, RHOXF1, HDHD2, SPATA2L, ACBD4, CRB3, GLTPD2, MBOAT7, UBE2Z, SLC32A1, NEFH, FAM117A, NRSN2, HOMER3, ZNF574, MEAK7, PI4KA, HROB, DRICH1, PNMA8A, MPP1, CYP2A7, NLRC3, SS18L1, ZCCHC3, ZNF512B, ZSCAN5A, MED16, NUMBL, SLC17A7, TMEM145, CACNA1G, RTN4R, CHMP1B, TP53TG3D, MLLT1, RTL8C, ARL17A, AP5S1, ZNF267, IFT38, SIM2, PDK3, RAD51, MAP2K4, RBBP7, MTCL1, POLR1G, LSM14B, LHB, RPGRIP1L, RAPGEFL1, RAI2, ZNF584, NOVA2, ZNF287
Column: elife-70779-fig8-data2.xlsx-Raw_enrichment_results-Unnamed_1806
Caption: of the adjusted p-value of each term. See also Figure 8—source data 1 and **Figure 8—source data 2**  Enrichment results of the genes in the consensus module (colored ‘turquoise’)

Genes (99): P2RX5, ZNF582, SS18L1, STEEP1, GCHFR, KCNC3, ADGRL1, NF2, ARHGAP44, DENND6B, FGF13, RPGRIP1L, SPRED3, KCNG1, MPPE1, PDZD4, USP10, CDH7, PTGES3L, DYRK1A, MEGF8, MEIS3, FTO, BRCC3, KIF3B, KCNJ4, KAT7, PNMA8B, HEXIM1, CA10, SMIM10L2A, ZNF132, GRIA3, SEPTIN6, MINK1, ATP1A3, ACTR5, SUGP2, GSS, PLD6, B9D2, PHOSPHO1, ZNF556, CTIF, DEDD2, MPP1, CELF5, RTN2, ZNF845, TP53TG3D, STK26, SCML2, CORO2B, MCOLN1, FBXW9, CES4A, RAB3A, NSF, DNAJC28, ASB16, CEP76, RALBP1, SERPIND1, CATSPERG, VPS35, WIPF2, PSPN, PRMT1, TRMT2B, ZNF74, IGFL4, HRH3, NLRC3, TUBB4A, RTBDN, LENG9, R3HDM4, CORO6, GGA3, PANK2, QPCTL, MYBBP1A, VPREB3, SACK1D, PARVB, TAB3, SAMD10, NRSN2, LIN7B, FOSB, NFE2L1, SULF2, SLX4, GTSE1, SPNS2, SUMO3, TRIB3, REPS2, FANCA
Column: elife-70779-fig8-data2.xlsx-Raw_enrichment_results-Unnamed_1807
Caption: of the adjusted p-value of each term. See also Figure 8—source data 1 and **Figure 8—source data 2**  Enrichment results of the genes in the consensus module (colored ‘turquoise’)

Genes (99): PDE4C, FLCN, KCNB1, NKRF, KCNJ6, CAMSAP3, DMWD, MAPK8IP2, MMP24, TRIB3, KISS1R, NPTXR, RYR1, SLC1A6, RS1, CABP7, GARIN5A, TCEA2, SRXN1, DYM, VPS35, RHOV, C17orf107, UPF3B, DNMT3B, FTO, KIAA0513, CNFN, ARMC6, CERK, PRKCG, PPP1R16B, KPTN, VAPA, PPP5C, TMUB2, TMEM35A, ZNF526, TOM1L1, SHISAL1, MYBBP1A, SLX9, WNT3, MAST1, SLC6A4, SLC25A41, C19orf73, CABLES2, ATP9A, LDOC1, HEXIM2, ITGA3, LANCL3, CAMKK1, SEH1L, NXPH3, ELAC2, RAB39B, GRB2, HRH3, DOK6, SLC9A5, RNF24, SLX4, ALOX15, ZNF57, TNFSF9, LIPG, ATP1A3, CPT1C, ORC6, L1CAM, RTN2, RUNDC1, XIAP, BRCC3, NHS, SNAP29, SLC2A11, GRIK5, SPIRE2, TOP1, GGN, TRAP1, SLC9A6, HS6ST2, QPCTL, ZNF324, CDC6, AFG3L2, CALM3, CES5A, UBE2Z, NLRP2, ZNF667, FZR1, SCARF2, GART, TNPO2
Column: elife-70779-fig8-data2.xlsx-Raw_enrichment_results-Unnamed_1808
Caption: of the adjusted p-value of each term. See also Figure 8—source data 1 and **Figure 8—source data 2**  Enrichment results of the genes in the consensus module (colored ‘turquoise’)

Genes (98): CRB3, CAMTA2, UQCC1, VAT1, RAB39B, CAPN12, CBLN2, LIPG, TBC1D22A, P2RX6, SEPTIN6, NAPG, MED9, GSE1, KRT23, ZFP64, DMWD, DACT3, B4GALT5, COX11, FMNL1, WIZ, PHOSPHO1, TCF25, ADARB1, TRAP1, ATXN7L3, PHLDB3, SLC25A42, HDIP1, SCRT2, GSK3A, LRRC36, PPFIA3, MYPOP, RTL6, RNF113A, CEP76, CABIN1, NF1, CACNG7, OPRL1, VPS18, TENM1, ZNF574, IGSF5, ASPDH, CSNK2A1, GALR2, KLHL22, GRIK5, TMLHE, PPEF1, AP2A1, FHL1, SSBP4, GLCE, MYO5B, SHANK3, KCNE2, ZBTB45, ZFP28, SPOP, RTBDN, POLR2E, COX10, ALOX15, MCOLN1, ADCY9, FARSA, GP6, GNAO1, RAI2, GID8, TMEM185A, ORC6, CLEC4G, RPRML, ATP2A3, PDK2, RNMT, DNASE1L1, CCDC157, GPC3, XK, GLTPD2, MFSD12, PTPRT, TIMM8A, SACK1D, NECAB3, OPA3, NAPA, ADRA1D, CBX6, HNRNPL, PNMA8C, ZNF77
Column: elife-70779-fig8-data2.xlsx-Raw_enrichment_results-Unnamed_1809
Caption: of the adjusted p-value of each term. See also Figure 8—source data 1 and **Figure 8—source data 2**  Enrichment results of the genes in the consensus module (colored ‘turquoise’)

Genes (98): DEDD2, NETO1, PRR36, MYO5B, GLTPD2, SLC17A7, SRXN1, DCAF12L2, ELL, ZFP3, SAMD14, CBARP, HNRNPL, HSFX1, UPF3B, PRNP, MAP1LC3A, RHOXF1, MINK1, CHMP1B, TMLHE, RBM12, MAP3K14, ATP6AP1, HDIP1, MC1R, CHAC1, TMEM191C, BORCS8, ZNF575, HS3ST3B1, ZCCHC3, CYP24A1, DOP1B, PCBP3, AFF2, SRSF6, KPNB1, HSD11B2, MBD1, STRN4, PI4KA, CACNG8, RUNDC3A, QPCTL, PTPRT, LRRC37B, ATF5, HPRT1, ADORA2A, CORO7, ADCY9, RNF157, RNF215, FAM117A, ARMCX1, SMIM17, TAFA5, SCML2, RDH13, UBE2G1, ZFY, TUBB4A, MAST1, TSPAN7, AMFR, CHRNA4, TLE6, NETO2, C16orf95, CAMSAP3, TJP3, PLCXD1, AP1M1, ZNF574, FBXO27, ZNF541, NOVA2, CBX7, LRRC4B, MYPOP, FAM110A, PDHA1, RAI1, KRT17, ZNF519, NUP50, SEH1L, NXPH3, NBR1, PNMA8A, CIC, PRDM15, SPATA2, CALR, KIF23, LOC102724200, HLF
Column: elife-70779-fig8-data2.xlsx-Raw_enrichment_results-Unnamed_1810
Caption: of the adjusted p-value of each term. See also Figure 8—source data 1 and **Figure 8—source data 2**  Enrichment results of the genes in the consensus module (colored ‘turquoise’)

Genes (98): PEG3, TGFBR3L, MATK, FTCD, LRRC49, PAFAH1B3, ARL4D, SGSM1, TUBB3, PNMA8A, KLHL10, CORO7, NUP88, XRCC1, RAD23A, UBE2L3, PTGR3, SCRT2, SPNS2, SEC14L4, TBKBP1, ZNF286A, SYT3, PRRG3, DMWD, SKA1, GNA11, RNMT, MPPE1, GRIA3, ZSWIM9, KCNQ2, FKRP, SERPIND1, COL6A1, NUDT21, NRSN2, MMD, MAP7D2, KAT7, FBXO27, PPP1R12C, RHOT1, TFF3, MOSPD1, ATP6AP2, SYNGR1, BCAS4, MBD1, PPP1R9B, TOM1L2, TOX2, TNFSF9, SPOP, FARSA, ZNF473, GGT7, ATP6V0D1, CDKL5, LOC102724594, ARMCX2, PNMA8B, CRHR1, ALG12, CHAF1B, EPS15L1, DOK5, FAM171A2, EEF1A2, NCAN, ESCO1, DEDD2, LRFN1, C17orf107, RNF113A, CHP1, SRSF6, SMARCA1, REX1BD, TMEM185A, DNAJA3, SPRY3, ITFG1, FBXO31, PHF20, PRPSAP1, GDI1, SLC23A2, SCAF1, SIRAL2, RSPO4, ZNF526, MINK1, NOVA2, MBOAT7, ASMTL, CLEC4G, EFNA2
Column: elife-70779-fig8-data2.xlsx-Raw_enrichment_results-Unnamed_1811
Caption: of the adjusted p-value of each term. See also Figure 8—source data 1 and **Figure 8—source data 2**  Enrichment results of the genes in the consensus module (colored ‘turquoise’)

Genes (98): KCNC3, NPAS1, CDIP1, ASMT, NOG, SKA1, TIMM50, SYT5, PRR19, SH3KBP1, CAMTA2, IRGQ, JPH3, PHKB, PRR36, RTF1, RHOXF1, CASK, SPPL2C, MEIOC, SNAPC2, GABRQ, UBE2O, SIM2, SLC37A1, MOV10L1, BEX5, MCOLN1, NACC1, ZNF526, FITM2, HAPLN4, TTC19, L3MBTL1, AFG3L2, DUSP3, CALM3, XYLT2, PCNT, EEF1A2, ACLY, OGFOD1, RPAIN, UBL4A, ALOX15, SHANK1, TMEM143, GALR1, ZNF749, CBLN4, SLC35E1, SELENOV, SEC14L6, MYPOP, ITGA3, DCC, C17orf107, CALR, PNMA8B, ZFR2, TRIB3, DEF8, RSPO4, ZNF519, RHBDL3, EIF1AX, PWWP3A, GSK3A, SLC25A14, FAM117A, RTL8B, DLGAP4, GRK3, LILRB5, DRG2, USP25, IGFL4, UTY, CDS2, MAPK1, GSS, SNAP29, KLHL26, PRMT1, TMEM74B, PNMA6A, CELF5, CTCF, STMN3, MRPL10, CERK, DCAF12L2, ADNP, THAP10, MGAT3, FTCD, DNAJA3, RMC1
Column: elife-70779-fig8-data2.xlsx-Raw_enrichment_results-Unnamed_1812
Caption: of the adjusted p-value of each term. See also Figure 8—source data 1 and **Figure 8—source data 2**  Enrichment results of the genes in the consensus module (colored ‘turquoise’)

Genes (98): ATCAY, MGRN1, P2RX6, SLC9A6, CARMIL2, LRRC37A, AURKA, IER2, GARIN5A, NLGN4X, NOVA2, CDIP1, VN1R1, SPATC1L, CLEC4G, EPN3, DDX3Y, MPP2, MMP24, MBD2, KAT7, ANKRD29, PANX2, CAMTA2, TM6SF2, MIEF1, SP6, CALM3, CRTC1, TMEM74B, C17orf75, CIC, LENG9, CHGB, G6PD, MYO15A, LONP2, MED26, PPM1F, CDK16, WDR4, ITPKA, CPT1C, FZR1, GSK3A, SNPH, C1GALT1C1, PPP5C, ZNF385C, CSNK2A1, PPP6R1, HLCS, TOX2, SEZ6L, ESCO1, DCC, TGFBR3L, KLK5, MOCS3, SAMD10, PDZD4, KLHDC4, RAD23A, ZFP3, TBC1D22A, EID2B, NUP93, STMN3, SYNGR4, TMEM145, NDRG3, KCNG2, CTXN1, IL17RA, MAP7D2, ARHGAP36, TMSB4Y, GLTPD2, SMARCA1, APC2, DACT3, PITPNM3, SELENOV, CNKSR2, KCNN4, PDK2, KCNK15, DBF4B, TMSB15A, CENPV, SLC35E4, BBC3, DGKE, CEP76, ZFP92, CYGB, CHODL, NR2E3
Column: elife-70779-fig8-data2.xlsx-Raw_enrichment_results-Unnamed_1813
Caption: of the adjusted p-value of each term. See also Figure 8—source data 1 and **Figure 8—source data 2**  Enrichment results of the genes in the consensus module (colored ‘turquoise’)

Genes (98): DSN1, MOV10L1, AKAP1, TMEM191C, NACC1, SEH1L, TMEM121B, SLC66A2, ALKBH5, DNAJC5, CTU2, KCNG1, TRMT6, GRIA3, NCAM2, WDR7, SLC35D4, NUP88, PNMA8C, ELAVL1, FITM2, G6PC3, ZFP3, TTC39C, LTK, PSMC4, KLK7, EEF2, SRXN1, ASPDH, L1CAM, SHROOM2, ZNF416, PARD6A, RDH13, STRN4, ADAM11, IKBKG, EID2B, TMEM38A, GLYR1, TMSB4Y, DBNDD1, IL11, GRIN2D, LYPD5, TTC3, PKNOX1, AP2A1, SENP8, ZNF287, PCNT, ADSL, FKBP1A, MINK1, CACNA1A, ATP2B3, PAFAH1B3, CSTF1, MEGF8, PLK5, KIAA0753, MFSD12, CACNA1G, ARL2BP, HOMER3, SAMD14, NFE2L1, PSMD11, FHL1, ITGA3, MBD2, MXRA7, MGRN1, UQCC1, PTCHD1, HS6ST2, ARL17A, KLHL34, DACT3, N4BP1, PRR36, SNAPC2, PNMA8A, ASPHD2, RIMS4, UTP14A, CIC, DENND6B, GNAZ, OSBP2, SNPH, ZNF41, MEIS3, OPRL1, YJEFN3, COASY, ARMCX5
Column: elife-70779-fig8-data2.xlsx-Raw_enrichment_results-Unnamed_1814
Caption: of the adjusted p-value of each term. See also Figure 8—source data 1 and **Figure 8—source data 2**  Enrichment results of the genes in the consensus module (colored ‘turquoise’)

Genes (100): CALM3, DOC2B, DKC1, NSF, CX3CL1, NAGPA, DYRK1B, NUP88, ZSWIM4, PNCK, MRTFA, XIAP, PEX26, YWHAB, STRN4, LRRN4, EPS8L1, ATP9A, GPRASP2, HDAC5, RPAP1, RBFA, REXO1, EFTUD2, RMC1, TGFBR3L, SPAG4, KCNJ14, CTXN1, UBE2S, ZNF546, FAM209B, ADAMTS5, TTPAL, WDR7, ADAMTS10, NLGN4Y, RPAIN, PBX4, SIRPA, ZNF512B, ANKRD24, PPP1R9B, LRRC4B, LOC122526780, ZNF222, ATF5, FGF13, CABYR, PRR19, ZIK1, PDK2, GFOD2, JMJD6, PHLDB3, FAM110A, SYN1, RNMT, MIEF2, CDK5R1, CBLN1, MAPK8IP2, MSL3, PNMA8A, TJP3, SBF1, CA10, UBE2L3, CCDC144A, IL17RA, MTMR4, PDK3, MLX, FKBP1A, CIAPIN1, PAFAH1B3, DYRK1A, BCR, DRG1, SLC25A14, GPC3, PTCHD1, SUGP2, KLK10, ST8SIA3, C17orf107, MEGF8, CDT1, GLYR1, IER2, SLC8A2, UBE2Z, PARP6, SRC, U2AF1, SIN3B, MN1, DNASE1L1, LOC102724200, FKRP
Column: elife-70779-fig8-data2.xlsx-Raw_enrichment_results-Unnamed_1815
Caption: of the adjusted p-value of each term. See also Figure 8—source data 1 and **Figure 8—source data 2**  Enrichment results of the genes in the consensus module (colored ‘turquoise’)

Genes (100): ACOT9, HPRT1, ARMC6, NAGPA, TIAM1, DRICH1, ADNP2, DACT3, PNMA8B, ZNF519, CACNA1A, WNT3, TMEM145, RPH3AL, IGLON5, SAMD14, XYLT2, EIF4ENIF1, PALM3, HEATR3, SERINC3, SYT5, PITPNM3, MCHR1, SHD, ARHGAP36, OCEL1, LIAT1, ALG1, ELK1, RPAIN, SYT3, SNAPC2, ELAVL1, THAP11, RSPO4, XK, PITPNB, NMT1, ZNF317, NPAS1, VPS39, ZNF473, KPTN, SIRPB1, ZNF780B, CYTH2, LOC102724594, ZNF546, FKRP, ANKRD29, ZNF575, TOMM34, PHF20, CIAPIN1, PRR19, CELF6, ZNF521, NEDD4L, KCNJ6, HROB, ST8SIA3, ATP6AP1, SAMD10, BLCAP, TUBA8, RETREG3, TMEM121B, ZNF93, NXPH3, MATK, RRP1B, PMEPA1, BMP2, CNFN, PLD6, PPM1E, ZNF551, ACR, PDYN, LDOC1, GPRASP3, MED31, YPEL1, ZNF285, TENM1, CAMTA2, PDZD4, SHANK3, BRCC3, CBFA2T3, ZFP64, MFSD11, POLR2C, TVP23B, FRMPD4, ASIC2, TOM1L1, ZNF628, KLF16
Column: elife-70779-fig8-data2.xlsx-Raw_enrichment_results-Unnamed_1816
Caption: of the adjusted p-value of each term. See also Figure 8—source data 1 and **Figure 8—source data 2**  Enrichment results of the genes in the consensus module (colored ‘turquoise’)

Genes (100): C2CD4C, TCEA2, ZNF541, GDI1, TMEM132E, FLCN, PITPNM3, ZNF559-ZNF177, ZNF66, LIAT1, TTC39C, TMX4, ZNF154, PISD, TMEM74B, NNAT, XRCC1, CALM3, PPP6R1, VPREB3, C17orf100, ACBD4, MGAT5B, SMARCA1, SLC25A42, ZNF778, CCDC106, TMEM145, DNASE1L1, B3GALT5, SIRPA, ADAMTS10, KCTD1, GRP, PRPS2, AFF2, ZSWIM4, RAB22A, PDK3, ZNF575, LMTK3, ZFY, RPRML, PABIR2, PPP1R9B, PPM1F, SPOP, PKIG, ASB16, DOK4, TCEAL1, EPB41L1, HLF, ARIH1, CTXN1, ZNF780A, TUBG1, EPN3, SLC25A17, VPS53, PLCXD1, SACK1G, METTL22, TMC2, KIAA0753, ZNF630, SHANK1, PHLDB3, RBFOX1, KCNS1, NPAS1, ZNF106, PEX26, POLR2C, ESCO1, TOX3, TRIM37, ALG1, BABAM1, ZNF780B, ZFR2, HUNK, CYP24A1, PRKACA, KREMEN1, BBC3, EDC4, VSIG10L, GPC3, TMEM191B, CSNK1G2, STRN4, ZNF180, FSD1, DYNLT3, RBM11, PDXK, ZFP3, NEDD4L, KCNC3
Column: elife-70779-fig8-data2.xlsx-Raw_enrichment_results-Unnamed_1817
Caption: of the adjusted p-value of each term. See also Figure 8—source data 1 and **Figure 8—source data 2**  Enrichment results of the genes in the consensus module (colored ‘turquoise’)

Paper: PMC9005191 (part 132 of 167)
